Paper: PMC2263127 (part 1 of 9)
Source: Rummagene, which extracts columns of genes from supplementary tables. Genes are given as human symbols even where the study used another organism, and not in the table's order.

Column: pone.0001816.s002.xls-Terms_with_Genes_cell_cycle_up-Title; pone.0001816.s001.xls-cell_cycle_Whitfield-Symbol
Caption: complete lists of corresponding genes overlapping among the various signatures are provided as Supplementary **Data File S2**  Lists of the corresponding genes overlapping among the various oncogenic signatures.(3.42 MB XLS)  Click here for additional data file
Genes (688): ABCA5, ABCA7, ABCC1, ABCC2, ABCC5, ABHD10, ACAP3, ACD, ACYP1, ADAM22, ADAMTS1, ADCK2, ADCY6, ADGRG6, ADH4, AFAP1, AFDN, AGFG1, AGPAT3, AKAP13, AKIRIN2, ALKBH1, AMD1, ANKRD10, ANKRD36, ANKRD40, ANLN, ANP32B, ANP32E, ANTXR1, AOC3, AP3D1, AP3M2, AP4B1, APEX2, ARHGAP19, ARHGAP8, ARHGDIB, ARHGEF39, ARL4A, ARL6IP1, ARL6IP6, ARMC1, ASF1B, ASIP, ASXL1, ATAD2, ATF7IP, ATL2, ATOSA, ATXN1L, AURKA, AURKB, B4GALT1, BAIAP2, BARD1, BBS2, BCLAF1, BIRC2, BIRC5, BIVM, BMP2, BRCA1, BRD8, BRIP1, BTBD3, BTNL9, BUB1, BUB1B, BUB3, C4A, C6, CADM1, CALD1, CALM2, CAPN7, CAPS, CARF, CASC3, CASP2, CASP3, CASP8AP2, CBX3, CCDC14, CCN4, CCNA2, CCNB2, CCND1, CCNE2, CCNF, CCNL1, CCSAP, CD24, CDC16, CDC20, CDC25A, CDC25B, CDC25C, CDC27, CDC42, CDC42EP1, CDC42EP4, CDC45, CDC6, CDC7, CDCA2, CDCA3, CDCA5, CDCA7, CDCA8, CDH24, CDK20, CDK7, CDKL5, CDKN1B, CDKN2C, CDKN2D, CDKN3, CDR2, CENATAC, CENPA, CENPE, CENPF, CENPL, CENPM, CENPQ, CENPU, CEP44, CEP55, CERS6, CFD, CFLAR, CHAF1A, CHAF1B, CHEK2, CIITA, CIP2A, CIT, CKAP2, CKAP5, CKS1B, CKS2, CLMP, CLSPN, CNIH4, CNN2, CNTROB, COL7A1, COQ6, CPNE8, CREBZF, CRK, CRYBA1, CSGALNACT1, CTCF, CTNNA1, CTNND1, CTR9, CWC15, CXCL14, CYB5R2, CYTH2, CYTH3, DCAF7, DCTN6, DENND11, DEPDC1, DET1, DEXI, DHFR, DHFR2, DHX8, DIS3, DKC1, DLGAP5, DMTF1, DMXL2, DNA2, DNAH11, DNAJA1, DNAJB1, DNAJB4, DNAJB6, DNAJB9, DNAJC3, DNAJC6, DONSON, DR1, DSCC1, DSP, DTL, DUSP4, DYNC1LI2, DYNLL1, DZIP3, E2F1, E2F2, E2F5, E2F8, EBI3, ECT2, EFHC1, EIF4EBP2, ELP3, ENTREP3, ESCO2, ESPL1, EXO1, EXOG, EXOSC9, EZH2, FADD, FAM110A, FAN1, FANCA, FANCD2, FANCG, FANCI, FBXL20, FEM1B, FEN1, FGA, FLAD1, FOXM1, FRS2, FRZB, FXR1, FYN, FZR1, G2E3, G3BP1, GABPB2, GAS1, GAS2L3, GAS6, GATA2, GCLM, GDF15, GINS2, GLI1, GMNN, GNB1, GOLGA8A, GON7, GOT1, GPSM2, GRK6, GRPEL1, GSE1, GSPT1, GTF3C4, GTPBP4, GTSE1, H1-0, H2AC17, H2AC25, H2AC6, H2AX, H2BC21, H4C14, H4C2, H4C6, H4C8, HAUS5, HAUS8, HCFC1, HELLS, HELQ, HIF1A, HINT3, HIPK2, HLA-DOA, HLA-DRA, HMG20B, HMGB2, HMGB3, HMGCR, HMMR, HOXB6, HP1BP3, HPS4, HRAS, HSD17B11, HSPA13, HSPA1L, HSPA8, HSPB8, IDO1, IFIT1, IFIT2, IFNAR1, ILF2, INSIG2, INSM1, INSR, INTS7, INTS8, IQGAP3, IRAK1BP1, ITPR1, IVNS1ABP, JADE2, JMJD1C, JPT1, KANK2, KAT2B, KATNA1, KATNBL1, KAZALD1, KBTBD2, KCNC4, KCTD2, KCTD9, KDM4A, KDM5B, KIAA0586, KIAA1586, KIF11, KIF14, KIF20B, KIF22, KIF23, KIF2C, KIF5B, KIFC1, KLF6, KLF9, KLHDC9, KLHL23, KMO, KMT5A, KMT5B, KNSTRN, KPNA2, KPNB1, KRAS, LARP1, LARP7, LBR, LGALS1, LIPH, LMNA, LMO4, LNPEP, LPP, LRIF1, LRRC17, LTBP3, LUC7L3, LYAR, MAD2L1, MAN1A2, MAP2K6, MAP3K2, MAPK13, MASTL, MATN2, MBD4, MBOAT1, MCM4, MCM5, MCM6, MCM8, MDC1, ME3, MED31, MEGF9, MELK, MEPCE, MET, MGAT2, MID1, MIS18BP1, MITF, MKI67, MLLT6, MND1, MNT, MNX1, MORF4L2, MRPL19, MRPS18B, MRPS2, MSH2, MTCL1, MTCL2, MTPN, MTURN, MUC1, MYCBP2, MZF1, NAB1, NACA, NASP, NCAPD3, NCAPH, NCOA3, NCOA5, NDC80, NDE1, NDUFAF6, NEIL3, NEK2, NFE2L2, NFIA, NFIC, NIPBL, NKTR, NLRP2, NMB, NNMT, NOS1, NPAT, NR3C1, NRDC, NSUN3, NT5DC1, NUCKS1, NUDCD2, NUDT13, NUF2, NUP160, NUP35, NUP37, NUP43, NUSAP1, NXF1, ODF2, OGT, OIT3, OLR1, OPN3, ORC1, ORC3, OSBPL6, OSER1, OSGIN2, PACS1, PAK1IP1, PANK2, PASK, PATJ, PBK, PCCB, PCDH7, PCED1A, PCF11, PCLAF, PCNA, PDGFA, PHTF1, PHTF2, PIK3CD, PILRB, PIMREG, PIP5K1B, PKMYT1, PKNOX1, PLCXD1, PLIN3, PLK1, PLK2, PNN, POC1A, POGLUT2, POLD3, POLQ, POM121, PPP1R10, PPP2CA, PPP6R3, PRC1, PRIM2, PRKAR1A, PRPS2, PRPSAP1, PSEN1, PSMD11, PSRC1, PTAR1, PTP4A1, PTPN9, PTTG1, PWP1, PYM1, QKI, RAB23, RAB3A, RAB42, RAD18, RAD21, RAD51, RAD51AP1, RAD51C, RAD54L, RAN, RANGAP1, RASGEF1A, RBBP8, RBM39, RBM8A, RCAN1, RCCD1, RDH11, RECQL4, REEP1, RERE, RFC2, RFC4, RGS3, RHEB, RHOBTB3, RHPN1, RIDA, RNF126, RNF141, RNPC3, RNPS1, RPA2, RPL13A, RPL27A, RPS25, RRM1, RRM2, RRP1, RSRP1, RUMY1, RUNX1, SACK1D, SAP30, SAP30BP, SAPCD2, SAXO6, SCML1, SDC1, SEC62, SEPHS1, SERPINB3, SFPQ, SGCD, SGO2, SH3GL2, SHC1, SHCBP1, SHTN1, SINHCAF, SKA3, SKP2, SLBP, SLC17A2, SLC22A3, SLC25A27, SLC25A36, SLC38A2, SLC39A10, SLC44A2, SLF2, SMARCB1, SMARCD1, SMC4, SMTN, SNUPN, SORL1, SP1, SPAG5, SPIN3, SPTBN1, SRD5A1, SRF, SRSF10, SRSF3, SRSF5, SRSF7, SSR3, SSR4, STAT1, STAT5B, STIL, STK17B, SUCLG2, SV2B, SYNCRIP, TAB2, TACC3, TAF15, TAF9, TCERG1, TEDC1, TFAP2A, TFF3, THRAP3, TICAM2, TIMP1, TIPE1, TLE3, TMCC1, TMCO4, TMEM138, TMPO, TNPO1, TNPO2, TOB2, TOMM34, TONSL, TOP1, TOP2A, TOP3A, TOPBP1, TPX2, TRA2A, TREX1, TRIM26, TRIM45, TRIM59, TRIP13, TRIP6, TROAP, TSC22D1, TSG101, TSKU, TSN, TTC14, TTF2, TTK, TTLL7, TUBA1A, TUBA4A, TUBB, TUBB2A, TUBB4B, TUBD1, TULP4, TXNDC9, TXNRD1, TYMS, TYSND1, UACA, UBE2C, UBE2D3, UBE2S, UBE2T, UBL3, UBQLN2, UBR7, UBXN11, UHRF1, UNC5CL, UNG, USP1, USP13, USP16, USP53, USP6NL, VANGL1, VCAM1, VCL, VEGFC, VIM, VMP1, VPS25, VPS37C, VPS72, VTA1, WIPF2, WSB1, WWC1, YWHAH, YY1, ZBTB7A, ZC3HC1, ZCCHC10, ZFX, ZMYM1, ZMYND19, ZNF207, ZNF217, ZNF24, ZNF281, ZNF367, ZNF414, ZNF521, ZNF587, ZNF593, ZNHIT2, ZPBP, ZRANB2, ZSCAN5A, ZWINT

Column: pone.0001816.s002.xls-Terms_with_Genes_androgen_up_De-Title; pone.0001816.s001.xls-androgen_up_Deprimo-Symbol
Genes (238): ABCA5, ABHD2, ACACA, ACSL3, ADAM9, ADAMTS1, ADPRM, AFF4, AGTRAP, AKAP1, AMD1, ANKH, ANKRD27, AP1G1, APOD, APPBP2, ARF1, ARFIP1, ARID5B, ARMCX3, ATAD2, ATMIN, ATP2B4, ATP6V0B, BDH1, BTAF1, BTG1, C1orf21, C4A, CANT1, CARMIL1, CD2AP, CDC37L1, CDK2AP2, CERS6, CHPT1, CIB1, CKMT1B, CLU, CMTM3, CNPY2, COPS7A, CPXM2, DDAH1, DEFB1, DHCR24, DHX36, DNAJA2, DNAJB9, DNAJC3, DNM1L, DOCK7, DUSP10, DUSP3, EDC3, EGFR, EHF, EIF2S1, EIF3I, ELL2, ELOVL5, ELOVL7, ENAH, ESRP2, EXTL2, FADS2, FAM177A1, FAM219B, FGFRL1, FKBP5, FYRD1, G3BP2, GBA2, GBF1, GCSH, GDF15, GFM1, GHR, GLO1, GLUD1, GNA12, GOLPH3, GOSR1, GSPT1, GSR, GTF2E2, GTF2H3, GTF3C6, HAPSTR1, HEBP2, HERC3, HID1, HMGCR, HOMER2, HSD17B4, HSPA13, IGF2R, INTS10, IQGAP2, ISCA1, JMJD1C, KCNN2, KDELR2, KDM4A, KIF2C, KLF4, KMT5A, LAMA3, LIFR, LMAN1, LPAR3, LRIG1, LRP2BP, LUC7L2, MANF, MAP7D1, MAPK6, MAPKAP1, MBOAT2, MCCC2, MGAT2, MICAL1, MKLN1, MLEC, MPC2, MPZL1, MRPL20, MSX1, MTARC1, MTMR9, MUTYH, MYO5C, NCAPD3, NDFIP2, NDRG1, NFIB, NFKBIA, NHERF2, NKX3-1, OCRL, ODC1, OSBP, PACS1, PACSIN2, PAK1IP1, PDLIM5, PGA5, PGM2, PGM3, PITRM1, PKIB, PLEKHB2, PLPP5, PMEPA1, PNKD, POLD4, PPFIBP2, PPP1CB, PRXL2C, PSD3, PTPN9, PTPRM, RAB3IP, RAB4A, RAB6C, RAMAC, RBM3, RHOB, RNF14, RNF41, RPS6KA2, SASH1, SAT1, SEC24A, SEC31A, SEC63, SELENOK, SELENOP, SELENOS, SLAIN2, SLC22A3, SLC25A37, SLC30A5, SLC33A1, SLC39A10, SLC43A1, SLC7A6, SMAD4, SMN1, SMS, SNAP25, SNAPC5, SNTB2, SOAT1, SPCS2, SPCS3, SPDEF, SRP19, SSR3, STK17B, STK39, STK40, STX5, STYX, TARS1, TBL1X, TFB2M, THRAP3, THYN1, TICAM2, TJP1, TM9SF3, TMED10, TMEM268, TNFAIP8, TP53BP2, TPD52, TRADD, TRAPPC3, TSC22D1, TUT7, UAP1, UBE2G1, UBE2J1, UBE2R2, USP10, USP38, UTP14C, VEGFA, WWP1, XBP1, XPC, XPNPEP1, YWHAZ, ZBTB10, ZFHX3, ZNF350, ZNF532

Column: pone.0001816.s002.xls-Terms_with_Genes_androgen_up_Ch-Title; pone.0001816.s001.xls-androgen_up_Chen-Symbol; pone.0001816.s003.xls-androgen_up_Chen-Symbol
Genes (533): ABCC1, ABCC4, ABHD2, ACACA, ACAD8, ACAT2, ACOX3, ACSL3, ACSM3, ACY1, ADAM29, ADPGK, ADPRM, AFF4, AHNAK, AK2, AKAP1, AKAP13, ALDH4A1, ALG3, ALG8, AMACR, AMD1, ANKHD1, ANKRD27, ANXA2, ANXA4, AP2S1, APIP, APLP2, APPBP2, ARF1, ARFIP2, ARHGAP1, ARHGEF26, ARPP19, ATAD2, AZGP1, BAIAP2, BBS4, BCL7B, BET1, BICD2, BMPR1A, BRCA2, C1orf116, C1orf21, CALU, CAMKK2, CANT1, CAPZB, CARMIL1, CASP8AP2, CBLL1, CCDC6, CCNB1, CCND3, CD9, CDC14B, CDC25A, CDC42EP3, CDC7, CDK2, CDK2AP2, CDK3, CDK5RAP3, CDKN3, CDS2, CENPN, CFLAR, CHKA, CHPT1, CHRNA1, CKB, CKS1B, CLDN3, CLDN8, CLIP1, CLN8, CLTA, CMC2, CNOT8, COA4, COG5, COMMD8, COMT, CORO1B, CORO2A, CPNE1, CREB3L2, CRKL, CRLF3, CROT, CSGALNACT2, CSNK1A1, CTNNA2, CXCR4, CYB561, CYB5A, DAPK1, DBI, DCAF6, DCAF8, DCK, DCN, DCXR, DDI2, DEPDC1, DESI2, DHCR24, DHCR7, DHODH, DHTKD1, DLX2, DNAJB9, DNAJC10, DNAJC9, DNASE2B, DNM1L, EAF2, EBP, ECI2, EDC3, EDEM3, EHF, EIF2S1, EIF3I, EIF4G1, ELK4, ELL2, ELOVL1, ELOVL5, EML1, EML3, EMP2, ENTREP1, EOLA1, EPN2, ETV1, EWSR1, EXOSC5, EXTL2, EZR, FAAH, FADS1, FASN, FBXL8, FBXO42, FDFT1, FECH, FEN1, FHIT, FKBP5, FOXA1, FXYD3, FZD1, FZD5, G3BP2, GAS7, GBF1, GCAT, GCFC2, GCNT1, GGT1, GGTLC1, GINS2, GJC1, GLIPR1, GLRX2, GLUD1, GLUD2, GLYR1, GNMT, GOLGA4, GOLM1, GOLT1B, GOT1, GPC4, GPN3, GREB1, GRHL2, GRK2, GRPEL1, GSE1, GSPT1, GSR, GSTT2, GTF2H4, GTPBP4, GYS1, H1-10, H2AZ1, H2BC21, HACD2, HERC3, HGD, HIRIP3, HK2, HMG20B, HMGB2, HMGCR, HMGCS1, HMOX2, HOMER2, HPGD, HPRT1, HUS1, IDI1, IGF1, IGF1R, IGF2R, IGHMBP2, IL1R1, ILK, INSIG1, INSL6, INTS11, IQCB1, IRS2, ISCA1, ITGAV, IVD, IZUMO4, JPT2, KCNMA1, KCNN2, KCTD3, KCTD9, KDELR2, KDM4B, KHNYN, KIF2C, KIR3DL2, KLHL7, KLK15, KLK2, KLK3, KPNA1, KRT18, LAMC1, LARP4B, LAT2, LDLR, LIFR, LIG3, LPAR3, LRCH4, LRRFIP2, LSS, LTBR, LZTFL1, MALT1, MANF, MAP2K1, MAP7D1, MAPK7, MAZ, MBOAT2, MCOLN1, MEGF9, MEN1, MERTK, MFN1, MFN2, MICA, MICAL1, MICAL2, MIPEP, MLEC, MLPH, MLX, MME, MNMIP1, MORC4, MPC2, MPHOSPH10, MPHOSPH9, MPZL1, MRPL17, MRPL33, MRPL39, MRPL42, MRPL9, MRPS12, MT1F, MT1G, MT1H, MT1X, MT2A, MTMR2, MTMR9, MVK, MYBL1, MYBPC1, NAAA, NADK, NAGA, NANS, NAT1, NBL1, NCAPD3, NDC1, NDRG1, NEDD4L, NFIB, NKX3-1, NNMT, NOMO2, NOTCH2, NPDC1, NR2F6, NSMAF, NT5DC3, NTAQ1, NUCKS1, NUMB, NUP58, NUP98, OCRL, ODC1, ORC5, ORM1, OSBPL2, PACS1, PAGR1, PAK1IP1, PALMD, PANK2, PANK3, PAQR6, PASK, PCIF1, PCNA, PCTP, PDE9A, PDIA5, PDIA6, PDLIM5, PDS5B, PDSS1, PDZRN3, PEA15, PER1, PEX1, PEX10, PEX16, PFKFB2, PGC, PGM3, PHF8, PICALM, PIMREG, PLA2G5, PLCXD1, PLEKHO2, PLPP1, PLXNB3, PMEPA1, PNMA1, POLA2, POLR3E, POPDC2, PPIB, PPP1CB, PPP2CB, PRC1, PRDX4, PREB, PRKAR2A, PRKCH, PRPS1, PSMA2, PSMC3IP, PSMD8, PSME3, PTGER4, PTP4A1, PTPN18, PTPRM, PTRH2, PVR, PWP1, PYCR3, RAB20, RAB27A, RAB29, RAB3B, RAB4A, RABEP2, RACGAP1, RAD51, RAD54B, RALBP1, RANBP2, RASSF7, RBM14, RCBTB1, RGPD5, RLN1, RNF138, RNF14, RNF41, RPS6KA3, RRBP1, RRP8, RUFY2, S100A11, SACS, SASH1, SC5D, SCAP, SCLY, SDF2L1, SEC24C, SELENOP, SEMA4A, SERPINB13, SF3B5, SHLD2, SLC15A2, SLC16A6, SLC25A13, SLC25A16, SLC25A20, SLC25A4, SLC26A2, SLC29A2, SLC2A14, SLC33A1, SLC35F2, SLC39A7, SLC43A1, SLC52A2, SMC4, SMPDL3A, SMS, SNAI2, SNRNP70, SNRPB, SNX15, SOCS2, SORD, SPAG5, SPDEF, SPG21, SQLE, SREBF1, SREBF2, SRSF2, SSR1, STK39, SYNCRIP, SYNJ1, TACC2, TAF1A, TARS1, TASP1, TBC1D1, TBC1D4, TBC1D8, TBPL1, TESK1, TEX2, TEX264, THRB, THUMPD1, THYN1, TMEM268, TMEM33, TMPRSS2, TNFAIP8, TNFRSF10B, TNK2, TOR1A, TP53I11, TPD52, TRA2B, TRAM1, TRG, TRIM13, TRIM36, TRIM48, TRPM4, TSC2, TSKU, TTC13, TTF1, TUBG1, TULP2, TUT7, TXNDC5, UAP1, UBAP2L, UBE2C, UBE2G1, UBE2J1, UBE2N, UBE2S, UBIAD1, UBR7, UCHL5, UCK2, USP33, VDAC1, VDR, VEGFA, VMP1, VPS33B, VPS37B, WDR37, WDR83OS, WIPF1, WNT7B, WRAP53, WWTR1, XRCC5, YIPF1, YIPF2, YIPF6, YWHAQ, YWHAZ, ZBTB1, ZBTB10, ZBTB16, ZBTB24, ZBTB44, ZMYND8, ZNF350, ZNF419, ZNF432, ZNF589, ZNF692, ZNF706

Column: pone.0001816.s002.xls-Terms_with_Genes_Myc_up_Coller-Title; pone.0001816.s001.xls-Myc_up_Coller-Symbol
Genes (249): AAMP, ACADM, ACAT1, ACO1, ADH1A, ADH4, AHCY, AHR, AIMP1, AKR1B1, AKR1C4, AKT1, AMD1, APOC3, APRT, ARF1, ASS1, ATP12A, ATP1A3, ATP2A2, ATP5F1A, ATP5PF, ATP5PO, ATP8A2, BCKDHA, BCL2, BCR, BSG, BTF3, C7, CALR, CBR1, CCR3, CCT6A, CCT8, CD1D, CD55, CDC42EP1, CDKN2A, CEACAM1, CEBPG, CEBPZ, CKS2, CLCN4, CNR1, COG2, COL14A1, COX7B, CPA2, CSE1L, CSK, CSNK1D, CXCL9, CYFIP2, CYP2A7, DHFR, DNTT, DPYD, DUSP2, EEF1A1, EEF1G, EIF2S1, EIF4G1, EIF5A, EPHB4, EPS15, ERCC1, ETF1, ETFA, EXOSC7, F5, FBL, FGFR1, FGFR2, FKBP1A, FKBP4, FNTA, FOXK2, FPR1, GABRR2, GAL, GAPDH, GART, GLI3, GLIPR1, GLO1, GLP1R, GLUL, GNLY, GNPDA1, GOT2, GPI, GPR143, GPR4, GRM1, GRPEL1, GRPEL2, GRPR, GTF2E1, GTF3A, HDGF, HLA-DRB1, HLA-DRB4, HMGA1, HMGCS1, HNRNPA2B1, HNRNPAB, HNRNPF, HSPA4, HSPA9, HSPD1, IARS1, IDH3A, IFNA10, IGF1R, IGF2R, IGFBP2, IGHMBP2, IL1B, IMPDH2, INPP1, ITGB1, ITPKB, IVD, KRT15, KRT18, KRT33B, LGALS1, LHX2, LIPA, LONP1, LSM2, LTA4H, LTBP1, LYN, M6PR, MAOB, MAP2K3, MCM3, MEOX2, MFAP1, MIF, MKI67, MMP12, MMRN1, MPI, MRPL19, MTA1, MTREX, MYH7, MYH9, MYO5A, NAB2, NAMPT, NCBP2, NME1, NOLC1, NPR3, NR3C1, NR4A3, NUBP1, NUP153, NUP93, OAS3, ODC1, PAPPA, PCBD1, PCNA, PCSK2, PDGFB, PDHA1, PGAM1, PGK1, PLEK, PLK2, PMPCA, PMS2, POU2F2, PPARA, PPBP, PRKDC, PROS1, PSMB5, PTGS1, PTMA, PTPRZ2, RBM25, RBMX, RBP3, RET, RFX3, RPA1, RPL17, RPL27, RPL4, RPL7A, RPL9, RPLP0, RPLP1, RPLP2, RPS11, RPS16, RPS5, RPSA, RRS1, S100A10, SAA4, SELP, SET, SF3B3, SFPQ, SFTPA1, SKI, SLC16A1, SLC1A1, SLC25A3, SLC25A4, SLC25A6, SLC39A14, SLC4A3, SLC7A5, SNRPB, SNRPD1, SOD2, SORD, SP2, SRSF1, SSB, SSRP1, STIP1, SULT1E1, SYP, TACR1, TAF1, TF, TFAM, TFDP1, TFRC, TP53, TST, TXN, TXNRD1, UBE2S, UBE3C, UMPS, USP8, VDAC1, VRK2, YBX3

Column: pone.0001816.s002.xls-Terms_with_Genes_Myc_up_Bild-Title; pone.0001816.s001.xls-Myc_up_Bild-Symbol; pone.0001816.s003.xls-Myc_up_Bild-Symbol
Genes (872): AARSD1, AASDHPPT, AATF, ABCC4, ABCE1, ABCF1, ABCF2, ACACA, ACAT1, ACBD6, ACTR3B, ACY1, ADCY3, ADGRE2, ADGRL1, ADISSP, ADSL, AFG3L2, AGPAT3, AGPAT5, AHCY, AHI1, AHSA1, AIMP1, AIMP2, AK2, AKAP1, AKR1E2, AKT1S1, ALDH18A1, ALDH1B1, ALG1, ALG14, ALG3, AMPD2, ANAPC1, ANAPC5, ANAPC7, ANGEL1, ANK2, ANKMY1, ANKRD16, ANKS6, AP3M2, APEX1, APRT, ARHGAP8, ARID2, ARID5B, ARIH2, ASB13, ASPSCR1, ASS1, ATAD3B, ATF7IP2, ATIC, ATP5MC1, ATP5MK, ATP6V0B, ATP6V0E1, ATP6V0E2, ATR, AUP1, B3GALT6, B3GAT3, B4GALT2, B4GALT3, B4GALT7, BCAT1, BCCIP, BCL11A, BCS1L, BDP1, BEND3, BEX2, BGN, BID, BOD1, BPNT2, BRCC3, BRIX1, BTN3A2, BUD23, BYSL, BZW2, C1QBP, C8orf33, CA11, CAD, CAMKK2, CAMKMT, CARD8, CCDC59, CCDC85B, CCNB1IP1, CCT2, CCT3, CCT5, CCT6A, CCT7, CD320, CD55, CDC123, CDCA7, CDCA7L, CDK20, CDK4, CDKL1, CEBPA, CEBPZ, CENPV, CFAP263, CFAP298, CFAP410, CGREF1, CHCHD4, CHCHD6, CHDH, CHID1, CHST5, CIAO1, CIART, CISD1, CLCN4, CLCN7, CLDN11, CLN6, CLNS1A, CLP1, CNKSR2, CNOT9, CNPY3, CNTLN, COA4, COA7, COASY, COG2, COG8, COMMD5, COPRS, COPS3, COQ8A, CRTAP, CSK, CTPS1, CUEDC2, CUL4A, CUTA, CYC1, CYCS, CYP2U1, CYP51A1, CYYR1, DARS1, DCAF13, DCAF4, DCAF4L2, DCAF6, DCTPP1, DCUN1D2, DDR2, DDRGK1, DDX10, DDX11, DDX18, DDX20, DDX21, DDX27, DDX31, DDX49, DDX51, DDX55, DDX56, DEAF1, DENND1A, DEPTOR, DFFA, DGAT2, DHDDS, DHODH, DHX30, DHX33, DHX37, DHX57, DIMT1, DKC1, DLX2, DMAC1, DMAC2L, DNAJA3, DNAJA4, DNAJB1, DNAJC11, DNPEP, DNPH1, DPCD, DPH2, DPH5, DPM2, DPP7, DPPA4, DRG1, DUS1L, DUS2, DUS3L, DUSP2, DUSP23, DYRK4, DZIP1, EBNA1BP2, EBPL, EDNRA, EEF1A2, EEF1E1, EEF2, EEF2K, EGR1, EIF2AK1, EIF2B3, EIF2B5, EIF2S1, EIF3A, EIF3B, EIF3C, EIF3D, EIF3G, EIF4EBP1, EIPR1, ELAC2, ELP2, ELP3, ELP5, EMC7, ENO1, ENPP3, ENTPD1, ENTR1, ENTREP3, EPHA3, ERI3, ERP29, ESF1, EXOSC2, EXOSC4, EXOSC5, EXOSC7, FAH, FAM110B, FAM117B, FAM13A, FAM174C, FAM216A, FAM89A, FAM89B, FAN1, FARSA, FARSB, FBXO10, FBXO17, FBXO41, FBXW9, FEM1A, FGFR3, FJX1, FKBP11, FKBP4, FKBP7, FLAD1, FRAT2, FTSJ3, FUCA2, FXN, G6PC3, GAL, GAR1, GART, GCFC2, GDF15, GEMIN4, GEMIN5, GLS2, GLT8D1, GMDS, GNL2, GNL3, GNL3L, GNPDA1, GNPNAT1, GOLM1, GPATCH4, GPD1L, GPHN, GPR137B, GPR27, GRPEL1, GSPT1, GTF2H1, GTF3A, GTF3C2, GTF3C4, GTPBP4, HACD3, HDHD5, HEATR1, HILPDA, HK2, HLF, HM13, HMBS, HNRNPAB, HNRNPF, HOXC8, HS3ST3A1, HS6ST2, HSD17B10, HSP90AB1, HSPA1A, HSPA1B, HSPA6, HSPA8, HSPA9, HSPBAP1, HSPD1, HSPE1, HSPH1, HTRA2, HYPK, IDI2, IDUA, IFI30, IFRD2, IFT20, IFT74, IGFBP5, IL15RA, IL17D, IL36R, ILF3, IMP3, IMP4, INTS5, INTS9, IPO4, IPO5, IQCB1, ISG20L2, ISOC2, ITGA4, ITPA, JMJD4, JMY, JPH1, KARS1, KATNB1, KBTBD8, KCNQ5, KLF16, KLHDC4, KLHL23, KRTCAP2, LAMP3, LAP3, LARP1, LAS1L, LDHB, LEF1, LGALS8, LHX6, LIAS, LILRA4, LMLN, LONP1, LPL, LRPAP1, LRPPRC, LSM10, LSM7, LTV1, LYAR, LYRM4, LYSMD2, MACROD1, MAK16, MANEAL, MARS2, MATR3, MBD3, MCAT, MCCC2, MCM3, MCOLN2, MECR, METAP1D, METAP2, METTL1, MGA, MKKS, MLEC, MLH3, MLST8, MNT, MON1A, MPHOSPH10, MRE11, MRM3, MRPL12, MRPL17, MRPL2, MRPL21, MRPL24, MRPL28, MRPL3, MRPL30, MRPL34, MRPL36, MRPL38, MRPL4, MRPL52, MRPL57, MRPS11, MRPS12, MRPS17, MRPS18C, MRPS22, MRPS23, MRPS26, MRPS30, MRPS5, MRPS9, MRTO4, MSH5, MSTO1, MTARC2, MTERF3, MTHFD1, MXI1, MYBBP1A, MYC, NAA10, NAA15, NAGPA, NASP, NAXE, NCLN, NDC1, NDUFAF2, NDUFAF4, NDUFS1, NEFH, NETO2, NFIA, NGDN, NGRN, NHP2, NIFK, NIP7, NIPAL3, NIPAL4, NKIRAS1, NLE1, NLN, NME1, NME4, NOAZFP, NOB1, NOC2L, NOC3L, NOL10, NOL6, NOL8, NOLC1, NOP14, NOP16, NOP56, NOP58, NOX5, NPM1, NPRL2, NR2C2AP, NTMT1, NTPCR, NUCKS1, NUCLEOLIN, NUDT9, NUFIP1, NUP35, NXT1, OAF, OPA1, ORC5, OSGEPL1, P2RX5, P3H4, PA2G4, PAAF1, PABPC4, PAICS, PAK1IP1, PARD3B, PARVB, PARVG, PCDH18, PCNX2, PCOLCE2, PCSK6, PDCD11, PDCD4, PDCD5, PDK1, PDRG1, PEG3, PELP1, PEMT, PES1, PFDN2, PFDN6, PFKM, PHB1, PHF20, PHKA1, PIEZO1, PIGH, PIGW, PLA2G4A, PLAC9, PLTP, PMM2, PMS1, PMS2, PNPO, PNPT1, POFUT1, POGLUT1, POLD2, POLG2, POLR1B, POLR1C, POLR1G, POLR2D, POLR2F, POLR2J2, POLR3E, POLR3G, POLR3H, POLR3K, POLRMT, POMZP3, PPAT, PPIB, PPIF, PPIL1, PPRC1, PPT1, PRCC, PRELID3A, PRMT1, PRMT5, PRPF19, PRPF31, PRPF4, PRPS1, PRR3, PRR7, PSEN2, PTCD2, PTDSS1, PTDSS2, PTMA, PTPRA, PTRH2, PUM3, PUS1, PUS3, PWP2, PYCR1, QSOX2, QTRT1, QTRT2, RAB39B, RABEPK, RAD23A, RAD50, RAE1, RAG1, RAN, RANBP1, RAVER2, RBM15B, RCC1, RCC2, RCL1, RCN1, REPIN1, REXO2, REXO4, RGMB, RGS16, RHOBTB3, RIOK1, RNASET2, RNF168, RNF220, RNPS1, RPF2, RPIA, RPL22L1, RPL4, RPL7L1, RPP14, RPP25, RPP40, RPS10, RPS2, RPS20, RPS6KA5, RPUSD3, RPUSD4, RRP1, RRP12, RRP15, RRP1B, RRP8, RRP9, RRS1, RSAD1, RSL1D1, RUNX3, RUVBL1, RUVBL2, RXYLT1, SAC3D1, SAMD1, SART1, SCAF4, SCAMP3, SCARB1, SCFD2, SCO1, SDAD1, SDF2L1, SELENOM, SERBP1, SETD3, SETDB2, SETMAR, SF3A2, SF3A3, SFSWAP, SFXN4, SH3BGR, SH3D19, SIGMAR1, SIL1, SINHCAF, SIPA1L3, SLC12A8, SLC13A3, SLC16A7, SLC16A9, SLC19A1, SLC1A3, SLC25A10, SLC25A15, SLC25A19, SLC25A26, SLC25A39, SLC27A2, SLC29A1, SLC29A2, SLC35F6, SLC38A5, SLC39A11, SLC39A4, SLC43A3, SLC5A6, SLC60A2, SLC6A15, SLC6A6, SLC6A8, SLIRP, SMARCC1, SMIM11, SMPDL3B, SNAPC4, SNAPC5, SNU13, SNX8, SORD, SOX12, SPOUT1, SPSB2, SRM, SRPRB, SRSF1, SRSF7, SSB, SSR4, ST3GAL3, ST6GAL1, ST6GALNAC4, STAC, STC2, STEAP3, STIP1, STOM, STRN4, SUMF2, SUPT16H, SUPV3L1, SURF6, SUV39H2, SYNGAP1, TAC4, TAF4B, TAF5L, TAP2, TAS2R50, TASOR2, TATDN2, TAX1BP3, TBC1D15, TBC1D31, TBC1D4, TCEA2, TCOF1, TCTN3, TEAD4, TF, TFAP4, TFB2M, TFDP2, TFRC, TGFBRAP1, TGIF2, THADA, THAP4, THEM6, THNSL1, THOC5, TIMM10, TIMM13, TIMM21, TIMM50, TIMM8B, TIMM9, TKT, TLCD3A, TMED4, TMEM185B, TMEM186, TMEM201, TMEM205, TMEM222, TMEM33, TMEM38B, TMEM68, TMEM70, TMEM97, TMX2, TNFRSF10A, TNFRSF10D, TNPO2, TOMM20, TOP1MT, TOR3A, TP53RK, TPCN1, TPM2, TRAF5, TRAP1, TRAPPC12, TRIAP1, TRIM14, TRIM7, TRMO, TRMT1, TRMT10C, TRMT5, TRMT6, TRMT61A, TRPC7, TSEN2, TSGA10, TSLIG3A, TTC4, TTYH2, TUB, TUBGCP5, TUFM, TWNK, TXLNG, TXNRD3, TYSND1, TYW1, TYW3, UBALD1, UBAP2L, UBE2G2, UBE3D, UBIAD1, UBQLN4, UBXN8, UMPS, UNC93B1, UNG, URB1, URI1, UROD, USE1, USP36, UTP11, UTP14A, UTP15, UTP20, UTP23, UTP25, UTP4, UTP6, VARS1, VASH1, VNN1, WDR12, WDR3, WDR35, WDR36, WDR43, WDR46, WDR5, WDR62, WDR74, WDR75, WDR77, WDR89, WNK2, XPO4, XPO5, XXYLT1, XYLB, YBX3, YRDC, ZBED3, ZBTB24, ZC3H18, ZC3H8, ZC3HC1, ZCCHC7, ZNF195, ZNF239, ZNF26, ZNF30, ZNF333, ZNF350, ZNF385D, ZNF420, ZNF473, ZNF485, ZNF584, ZNF593, ZNF599, ZNF600, ZNF613, ZNF614, ZNF667, ZNF689, ZNF692, ZNF74, ZNF84, ZNHIT3, ZNHIT6, ZPR1, ZRANB3, ZSCAN12
